Paper: PMC9613933
Source: Rummagene, which extracts columns of genes from supplementary tables. Genes are given as human symbols even where the study used another organism, and not in the table's order.

Column: Table_2.XLSX-CTRL_explants_vs_CDR2-Gene_name
Caption: the CDR2-treated group compared to untreated CTRL (p < 0.05, see Figure 4 and **Supplementary material 2**)  Mass spectrometry (MS) identification of proteins in complementary-determining region 2 (CDR2)-treated and untreated explants as well as statistical analysis of the proteins significantly altered between both groups  Click here for additional data file
Genes (921): HSPA12A SRI AAK1 PPP5C RPL8 GORASP2 NDRG2 SEC23B TUBAL3 PTMS NLRP1 PPM1B RAB18 ARPC4 TOMM70 SCGN EIF5A PACSIN1 SEPTIN3 PDAP1 PDXK TFAM NEGR1 TXN ACTR2 CLASP2 RPS8 TPT1 SUCLA2 AP2M1 VARS1 SRSF7 NPTN CSRP1 BAG6 ENO3 SQOR CYB5R3 AMPH MAPRE3 IDH3A RBMXL1 NPM1 TCEA1 GNG7 LSM2 PRDX3 RBBP4 NUDT3 TSC22D1 CLTCL1 PRKRA PSMA7 LRP1 CHMP4B ACADL PSMC5 RTN1 MANF LDHB HPRT1 TSN ALDH3A2 DCPS HNRNPA1 FASN CDC37 NACA TXNL1 KPNB1 PHYHD1 NGFR ATP6V1H RPS4X ARPC1A COX4I1 PPM1A TMED2 ANP32A MARCKS MAP1A ASPH RPS14 ME1 NDRG4 AP2S1 AGPAT3 NAPA PTGES3 PFKM ATP2B2 HNRNPC API5 CAPZA1 IDH1 AP1G1 TUBA1A RPL29 RUVBL2 SAR1A UNC119 GFAP ATP6V0D1 PC HNRNPM FUS GDI1 SMS PDIA4 CTBP1 CSE1L RPS7 USO1 OXR1 EHD1 APEX1 SYT1 AP2B1 HDGFL3 AARS1 PRMT1 NEFH HSPH1 SH3GL2 SEPTIN11 PUF60 CCT7 PSMB4 ERP44 DDAH1 SNU13 HSP90AA1 RPS15A AP2A2 SF3B1 HACD3 PTPA DHDH DLD PPA1 GOT1 XPO1 PRDX6 HMGB1 CYB5A UBE2V1 CA3 NPEPPS GLO1 BCAP31 CNPY2 PDE6C GNB2 PARK7 LYPLA1 IER3IP1 CCT5 PSMC3 HMGB2 RPS2 YBX3 IMPDH1 HSP90AB1 ETFB PCYOX1 YBX1 COPS6 ACTA1 PSMD2 HSPA4L CTNNB1 DAZAP1 VTA1 DNAJA2 ASRGL1 UBE2N SLC25A5 SCP2 CRK RDH10 AGL ATP6V0A1 PREP CLIC1 RPS18 QDPR GUCY1B1 ATP5F1B THNSL1 HNRNPU TAGLN3 ENOPH1 EEF1A2 RAB10 PCBP2 CNTN1 IGDCC4 SUMO2 DBI GSTM4 PRDX1 PTBP2 BUB3 CFL2 ACSL6 CISD2 BASP1 FH PRKAR2A ATP6V1A RPL12 STX3 PRPSAP1 SCAMP1 MAP1B ACAT1 ACTR1B STAT3 PDIA3 SYNCRIP GPX4 TUBB4A AK3 ERH PRDX5 HSPB1 NME1 PCMT1 GTF2I RAN ATP5F1A FSCN1 MAPT GAPDH MSI1 EPHX1 PDHA1 IMPG1 NUCKS1 ATP1A3 DDX3Y HINT1 MUC19 RHO PSMA5 IMPDH2 HNRNPR YWHAG RPL23 CLTB PFDN4 RPL11 RPS10 MTAP TNPO1 MAOB CCT4 RTN4 YWHAB VAPA ALB FAAH ALDH2 LMNB1 RBX1 NIT2 H1-2 VPS35 SFPQ SUB1 KRAS CBX1 SLC4A4 SYNJ1 ATP2B1 UGP2 MSN GPD2 RPL18 ARL6IP5 VCP BTF3 DCTN3 CLPP PLCB1 H2BC13 EIF1AX SLC25A12 ARF5 SNX12 SELENBP1 RPS28 DYNC1LI2 UQCRC2 ATP2A2 MYL6 ANK2 CAV1 CRMP1 ATP1B2 PSMC1 GLS PFN1 COPZ1 TRIM4 PLEC ARR3 DLST CALB2 CSTB ATP5ME ACYP1 TARS1 PDXP PHB1 SLC12A5 CD44 NCDN TPM1 S100A16 HNRNPA3 RACK1 KHDRBS1 RMDN1 EIF2S3 DPYSL3 CADM2 UBXN7 COPA NUDT2 SEPTIN7 ARPC5L CAND1 ATP5F1D GOT2 SLC4A8 LAP3 RPRD1B DBN1 PGM3 GUK1 TPR ATP5PO NAP1L1 CHORDC1 TKFC RAC1 RIDA PRXL2B SPTAN1 NTM IRF3 COMT GNAT1 SLC2A1 ILF2 SNAP25 NONO RNH1 MECP2 ARF4 LGALS1 SRSF2 TUBB2A STX1B H1-10 HK1 NDUFS1 MDH2 HSP90B1 CAMK2D PLCXD1 MARS1 SRRT RPL5 GATD3 RPN1 IMPG2 RPS20 CORO1B ACP1 GPM6B HNRNPF ANXA6 SUCLG2 PSMA1 VPS26A DNAJA4 PHPT1 CCT8 PFN2 H4C1 FARSB NSFL1C PRKACA EWSR1 HINT2 RDH5 PYGB IVD TUBA4A HSPA6 P4HB HSPD1 AP3B2 SERBP1 TUBB4B IDH3G RTRAF RPS3 DPYSL4 PTMA PSMB1 IDH2 USP7 PKM ADD2 MACROH2A1 GAD2 TWF1 TECR RAB5B MESD CADM1 SEC13 APPL1 SCRN1 CEND1 SORD COPS2 RPL21 AHCYL2 VSNL1 ARL8B HSPA9 INA NME3 LANCL2 KIF5B THY1 NUDC RPSA SMC6 AP2A1 UCHL1 CLTC GSTP1 WDR1 HKDC1 SCN2A ILF3 GNAI2 PGRMC1 DHX9 RAB3A EPRS1 SDHA PSMB5 TUFM RPE65 SYNGR1 ACTG1 APEH SPTBN1 H2AC14 CAPZA2 CBX3 LUC7L3 U2AF2 PDCD5 DBNL SNCB NDUFV2 AKR1B1 CAT ATP6V1D PDE6D GLG1 AHSG PCP4 DPYSL5 GRK7 HNRNPH1 PRPH2 AKAP12 SF3B3 ACO2 EPB41L3 RPS16 PRPF19 GET3 ATP1A1 CYC1 RPL9 RUVBL1 UBA1 NSF PMM2 SET CCT6A PPP3R1 ACTN1 DHX15 GCSH APOA1 TUBB SH3BGRL3 NCAM2 MT-CO2 PSMC6 FABP3 TPD52 AKR7L TXN2 RPL10A SNRPD2 SUCLG1 PPP2R1A BIN1 HSPA8 STAT1 FIS1 IPO7 NUDT21 PCBP3 PITPNB ENO2 SELENOF SNRPD3 VDAC1 PDHB CPLX3 ATP6V1C1 PA2G4 GPM6A STAM FABP7 GPI HADHA EIF4A2 CCT2 ANXA5 ARHGDIA VCL NAPB CLIC4 RPS6 DDX39B TF ATP6V0D2 S100A11 DNAJB1 SERPINH1 ACTN4 DLG2 RPS3A AHCY ATP6V1F PSPC1 ELOC RPL22 TPI1 RCN1 CS AHNAK TMSB4X ACTBL2 EPB41L2 SNRPC CNDP2 ALDH9A1 RPL32 CKMT1A PTGDS CAPRIN1 PPME1 PRDX2 PON2 DCTN1 ATP5MG PFKP HNRNPA2B1 PPM1E ANP32E MAPK1 GNAO1 CKM HBB MATR3 GBE1 RCN2 GLUD1 IMPA1 UBA2 PSMB3 PPIA ROM1 PGD SEC22B U2AF1 CKB RS1 TUBB3 MAP2 HSPE1 ALDH7A1 YWHAZ PEBP1 RAB2A DLG4 CFL1 SEPTIN8 PRPS1 PSMD6 DNAJB11 TUBA1B MGST1 DDX1 VAMP2 SV2A OTUB1 ELOB SPR RPL3 HNRNPL CALR RALB PLAA RPE SLC17A7 TLN2 MDH1 SEPTIN6 RPL6 TSLIG3B PDIA6 WNK3 STMN1 PSMD7 RPLP1 GMFB NAXE YWHAQ MYO6 AKR1A1 PSMD1 TFRC ADD1 AK1 MYH9 RPS17 SYNPR RAP1B ERO1A CCDC186 RAB5C CTBP2 HSPA1B PNP ATP6V1G2 LASP1 ACLY ABHD6 IARS2 RAB3C HYOU1 ETFDH NCEH1 AP1M1 RAB1A CSNK2A1 ISCA2 ARF1 GNAS TPM3 SLC25A6 PSMA6 SFXN1 HNRNPDL RAD23B PSMD11 RPLP2 GSK3B PEA15 FKBP1A CALB1 DPYSL2 NCAM1 MAPK3 CDC42 GYG1 MYL12A MT-CO1 SNAP91 FAM169A SRSF1 GNB1 RTN3 PSMA3 DNM1 ESD GNG2 DYNC1H1 RPN2 PSAT1 SYN1 CA2 USP5 RPL7A AK2 NCALD SFXN3 RPL19 VIM CACNA2D2 SEPTIN2 EIF1 AP1B1 OGDH SOD1 CRYZ TNR COPS4 TCP1 TOLLIP NEFM EIF4H DNM3 TRIM28 ST13 RAP1GDS1 RAB6B PGK1 HUWE1 NEFL SARNP VAPB CMPK1 TKT PSMA4 CRYBB2 MT-ATP8 ATP1B1 CACYBP GALM SEPTIN9 JPT1 CBR1 NDUFV1 NARS1 ANXA1 STOML2 SLC6A1 MAP4 FAHD2A RPL4 KTN1 RTCB ADD3 GANAB NAP1L4 PHGDH RHOA THOP1 YWHAH DYNLL2 PFKL PFDN2 ATP1A2 SLC25A3 OAT DDX6 LDHA TMOD2 FARSA PFDN5 RPL15 VAT1L PARP1 PPT1 SLC25A13 CD59 USP14 PDC RCVRN GNB3 TALDO1 TMPO PRDX4 CAPZB RAB11B YWHAE PRKCSH HNRNPD AIFM1 H1-0 ATP6V1E1 ATP5PF DNAJC5 NUCLEOLIN CUL3 DDB1 SRSF11 GPHN CISD1 PITPNA TPM4 H3-3A PAFAH1B2 GDI2 RAB7A S100A1 ARF6 RBM39 SOD2 ENO1 NFASC CRABP1 PDCD6IP MAPRE2 HSPA4 TMED9 DLAT CALM3 IDH3B PSME1 PPIB CRYAB SKP1 MTHFD1 PCBP1 SLC44A2 PGAM1 RAB14 CALU MTPN PSMC2 VPS26B HSPA5 NME2 PSMA2 SAG UGGT1 ANXA2 EEF1B2 FLNA STXBP1 ACTR3 S100A14 RPL14 CADPS TUBB2B PPP1CC HDGF ALDOA VDAC2 PALM CCT3 GNGT1 PSMD3 ERP29 OPN1MW3 UBE2L3 DDX17 DSTN UBA52 XPNPEP1 RPS5 ACTR1A PAFAH1B1 MAT2A PPP2CA DEK ABAT ARL3 LUC7L2 DNAJA1 CANX ALDOC EEF1G NANS MYH10 KHSRP FKBP4 ETFA TBCB ALYREF ATP6V1B2 DNM1L RLBP1 PHB2 MAP2K1 TAGLN DDAH2 STIP1 CPLX4 PGM1 SGTA RPL13A CTSD MSI2 TIMM8A DCTN2 ACOT7 FUBP1 LSAMP PURA GLUL CIRBP SLC1A3 RPS12 TUBB8 HNRNPK RPL17 NUDT5 ACTB ALDH1A1 EEF2 RPL30 CTNNA1 MAPRE1

Column: Table_2.XLSX-Significant_changed_proteins-Gene_name
Genes (39): ACP1 MT-CO2 ATP5PF STMN1 UNC119 EIF2S3 ERP29 DNM1L ATP5F1B CCT6A ANXA2 CYC1 DDAH1 SEC22B PPP1CC OAT HSPA6 GSTM4 GNAO1 TECR CLTB AARS1 PSMD7 MAOB VCP CLIC1 ACLY NME1 CCT2 KHDRBS1 ATP5F1D NDRG4 LSM2 H2BC13 HNRNPA3 PSMC5 COPS6 ACYP1 ALDH3A2

Column: Table_1.XLSX-CTRL_Beads_vs_CDR2-Gene_name
Caption: peptide (INSDGSSTSYADSVK) (p < 0.001 and log2-fold change > 3; see Figure 1 and **Supplementary material 1**)  Complementary-determining region 2 (CDR2)-specific interaction partners identified by mass spectrometry (MS) and statistical analysis of the MS data  Click here for additional data file
Genes (438): HSP90AA1 KRT79 EEF1A2 SNRPD1 PDHX ALDH2 MUC19 PSMD7 FTL H3-3A DBI RPS3 CBX3 MYCBP GFAP RNPS1 TUBA1B ELOB SNCG C1QBP UQCRB RPS16 RPL31 LPCAT2 H2AC20 PFDN2 CALR HDGF PPM1H STIP1 ATP5PD H2AZ2 PARK7 LIN7C FREM3 ATP5MF TIMM8A HPCA SYT1 CCT8 GDI1 ILF2 TF OOSP2 HMGB1 S100A1 PPCDC PACSIN1 TPI1 LGALS1 ARL3 GPI NAPA H3C15 SNRPA1 PDIA3 PRDX6 RHO FLII NEFL PGK1 APEX1 H1-5 RPS19 SNRPA SLC2A1 PSMA4 SLC25A5 RPS18 CKMT1A YWHAB CLTC SNRPD3 RPL36 CRMP1 CSNK2B PDIA6 MTPN IDH3A SNAP25 FTH1 SLC25A6 PGAM1 ACTG1 PRKAR2A RPL35 GOT2 DLAT PSMD11 HPRT1 GLUL NIPSNAP2 H2AC6 GDI2 TUBB2A HINT1 NCAM1 SOD1 ERLEC1 RPS2 TRAPPC8 CS RAB11B RPS15 MAPRE3 HSPE1 GNB1 SRSF1 ATP6V1E1 RPS14 ACTA1 H1-2 YBX1 RPS20 H2BC14 CRYBB2 CIRBP EFL1 SFPQ CETN2 VPS26B PAFAH1B3 PHB2 PDXK PECAM1 NDUFS4 RPL24 HNRNPA3 LMNB1 PSMD14 SPTAN1 TRIP11 CSNK2A1 RPLP1 PSMA6 RTRAF ALDOA PEA15 ATP5PO TUBA1A ARF1 MYL12A DNAJA1 RPS8 EEF1G YWHAE COPS3 HSP90B1 PABPC1 PODXL ATP6V1G2 CRABP1 RPL23A SUB1 RPS17 AIFM1 MACROH2A1 EIF3B BLM HNRNPD CLTB COX6B1 CA2 DLD UCHL3 RPS12 RPL32 GOT1 YWHAH SDF2 DYNLRB1 RPRD1B HSPD1 GLO1 SFN CRYBA4 EPB41L2 H1-10 CLTA HINT2 PTMA STXBP1 COX5B NIPSNAP1 CYCS PSME1 SRSF3 HSP90AB1 CANX GNAT1 TOLLIP RPS7 HNRNPK MIF CTSD EXOC1 H2BC21 GBA1 SNRPN CALB2 EEF1B2 RPL7 CRYAA KATNAL2 RPL27 CTNNA1 RPS5 PIN1 HNRNPAB ALB ALDOC IMPG2 PTMS CFL1 CRYBB3 ATP6V1B2 CA3 OXR1 HNRNPA1L2 HMGA1 CTAGE4 AP2M1 RPL5 HSPA8 HDGFL3 CARTPT PRDX1 TALDO1 DPYSL2 PFKM PPIA ATP1A2 PRDX3 SNCB AIMP1 RALY TUBB MECP2 DCTN2 CAPZA1 SNRPD2 SAG ANP32E EIF5A2 OCIAD1 PSMA2 LDHB HSPA1B RPS28 LDHA RCVRN FAU CDC42 RPS10 DEK PHGDH SYN1 MDH2 PSMB1 VPS26A NUCLEOLIN CHMP4B ATP6V1H U2AF2 RPL26 GSTM4 DYNLL2 ENO1 DNAJA4 ENO3 RS1 YTHDC2 HP1BP3 SPTBN1 CALU IMPDH1 RPL22 HABP2 HSPB1 NPM1 DLST NDUFV2 CNGB1 ACP2 H2AX ACTN4 ANP32A GNGT1 ATP5F1B PLD3 AHCY RTCB HSPA9 ACOT7 SCG2 RPS9 TKT UBE2N COX6C VRK1 TXN RPL28 SERBP1 PGRMC1 CAMK2D VCP NECAB2 DNAJB11 NDUFS3 MSI2 ANXA5 SDHB COX7A1 KHSRP SCRN1 TTN SUCLG1 ENO2 RPL29 PAFAH1B2 H2AC14 UCHL1 NME1 COX5A RPS13 YWHAG RAB1B SNCA CAPZA2 PRDX2 PPA1 SAP18 GUK1 RPS3A UNC119 AK1 PSIP1 ACO2 RPL23 CHP1 PGM1 PTGES3 PRDX4 ATP5ME RPLP2 S100A16 UQCRQ SELENBP1 RPS15A CHTOP ARR3 PPIB PCBP3 RPL7A RPL30 KAT2A P4HB CCT2 MAP1B CCT4 TPD52 RPL21 HNRNPR RAN PSMA7 ATP6V1D KRT1 GAPDH MATR3 HNRNPH1 GLUD1 EPHX1 HNRNPA2B1 PKM ATP5F1A HSPA6 HSPA5 RCN1 CADM2 MAP2 MSN GNG2 H1-0 RPL12 H3C1 HYOU1 ARPC5L DNAJA2 GSTP1 CKB RBMXL1 AK9 RLBP1 RPL38 ATP5PF HBB GIMAP5 ASRGL1 PHAX PFDN6 GANAB SRSF2 RPS23 SH3GL2 ANK2 COXFA4 COX7C RPL14 MDH1 TIMM13 CRYAB YWHAZ SCN2A SMARCC2 CFL2 SET UGP2 ACTBL2 ATP1B1 COX4I1 DCPS RPS24 SERPINH1 RPL6 YWHAQ BASP1 PSMB2 SNX3 HNRNPC NEFM CALM3 PEBP1 SF3B6 VIM PURA ATP6V1F RPS4X RPL18

Column: Table_1.XLSX-Volcano_Plot-Unnamed_0
Genes (243): CAPZA1 GNAT1 SNCB RPS24 GLO1 DPYSL2 ENO1 HINT2 CALB2 RPL5 PSMA7 PDIA3 ENO3 FTH1 RCVRN CA2 PGAM1 ENO2 PRDX2 RPS4X RAN HBB RPS3A CCT4 NME1 ALDH2 HDGF GNB1 PFDN2 HNRNPK ARPC5L UCHL1 SERPINH1 ATP5PO KATNAL2 ACO2 HSPE1 PPIB RPS17 LMNB1 HPRT1 RPL6 RPS23 ATP6V1D SNRPD2 SNRPA RTCB CKB SNCG YWHAB CRYAA HSPA9 HSPA1B CTNNA1 S100A1 GFAP CALM3 RPS2 DLST GSTP1 PDHX RPS13 H3C1 CSNK2A1 RPL18 RPS19 FAU H2BC21 YWHAG PURA VIM PSMD11 MECP2 DYNLRB1 NDUFS3 STXBP1 RPS18 HSP90AA1 ATP1A2 IMPDH1 HNRNPA2B1 AK1 ACP2 H1-2 CRMP1 NDUFS4 TXN ATP5PD SUB1 DNAJA4 PACSIN1 SNRPD3 VCP ALDOA COX5B ARL3 CLTB DCPS PDIA6 SFPQ RPL23A SCN2A PKM RCN1 RPL24 DBI HSP90B1 SET RLBP1 MDH2 H1-10 SRSF1 PSMD7 RPL36 PEA15 RPL7A MAP2 YWHAE CHP1 ALDOC PEBP1 PTGES3 ATP5F1A RPL38 UBE2N ATP5F1B SH3GL2 SNRPD1 HMGB1 ATP6V1B2 AIFM1 ALB HSPA8 GUK1 HSPD1 EEF1G CRYAB RTRAF ATP5MF GLUD1 HNRNPD VPS26B COX6B1 LGALS1 CS SOD1 SPTAN1 DLAT RPS16 HNRNPA1L2 SF3B6 RPS15 GOT1 NIPSNAP1 ARR3 DYNLL2 ATP5PF HNRNPC MDH1 ATP5ME CLTA ARF1 CFL1 RS1 COX5A SLC25A6 TPD52 GAPDH HDGFL3 GOT2 HSPA6 HP1BP3 OOSP2 MYL12A RPS3 SLC25A5 RPS20 UGP2 RPL12 PFKM H3-3A PPA1 H1-0 ATP6V1E1 NDUFV2 NUCLEOLIN PPIA LDHA H1-5 RPL31 HSPB1 SPTBN1 YWHAZ NPM1 DCTN2 PSIP1 PAFAH1B2 CALR RPL27 PDXK TPI1 RPL26 ACTG1 RPL7 PRDX3 H2BC14 CAPZA2 ACTA1 CDC42 SUCLG1 LDHB SRSF3 GNGT1 CA3 CAMK2D S100A16 CCT8 PRDX6 RPS9 RPS7 RPL22 SAG GLUL RPLP2 RAB11B COX7A1 CANX RPRD1B H2AC20 EPB41L2 PGK1 TUBA1B MACROH2A1 DNAJB11 PARK7 CRYBB2 H2AC14 RPS10 YWHAQ H2AZ2 MAP1B HSPA5 RPL30

Column: fmed-09-993351.nxml--Antibody_target
Caption: non-contact array printer (SciFLEXARRAYER S3; Scienion, Berlin, Germany). Antibodies for proteins of interest (see **Table 1**)  List of antibodies used for the microarray analysisALDH3A2BCL2L10BADBAXBeclin-1DDAH1HAX1XIAP
Genes (7): DDAH1 XIAP BCL2L10 BAX HAX1 BAD ALDH3A2
